Paper: PMC13725004
Source: Rummagene, which extracts columns of genes from supplementary tables. Genes are given as human symbols even where the study used another organism, and not in the table's order.

Column: v1.xml-Table_1-Gene_name
Genes (5): MMP1 ICAM1 IL6 VEGFA TCEAL1
